Paper: PMC8940518
Source: Rummagene, which extracts columns of genes from supplementary tables. Genes are given as human symbols even where the study used another organism, and not in the table's order.

Column: Data_Sheet_1.docx-0-Table_S1_A_list_of_gene_variants_identified_in_the_group_with_identified_causes_2
Caption: total of 541 patients with IS from 18 provinces were included as shown in **Supplementary Figure S1**  Click here for additional data file
Genes (40): AARS1, ACADS, ALDH7A1, ALG1, ALG13, ARX, ATP7A, CACNA1A, CDKL5, CLCN4, CYFIP2, DCX, DNM1, GABRE, GNAO1, GNB1, GRIN2B, HEXA, IRF2BPL, KCNB1, KCNQ2, KMT2D, MECP2, MMACHC, MT-ND1, NEDD4L, NF1, NPRL3, NTRK2, SCN10A, SCN2A, SCN8A, SLC35A2, SMARCA2, SPTAN1, STXBP1, TSC1, TSC2, UFC1, WDR45
